Source: Rummagene, which extracts columns of genes from supplementary tables. Genes are given as human symbols even where the study used another organism, and not in the table's order.

Genes (7): ACE, AGTR1, CCL2, GAPDH, IL6, NPPA, NPPB
Column: v1.xml-TABLE_1-Gene

Paper: PMC13713762
